Paper: PMC8976423
Gene lists read by software from the paper's tables and supplementary files (Rummagene). Names were converted to human gene symbols, whatever the organism studied; row order is not kept.

Column: cimt_twas-supplemental_tables_ddab246.xlsx-Sup_Tab_1-Unnamed_1
Caption: Click here for additional data file
Genes (56): ACAT1 AKIRIN2 AKNA BTG1 CACNA2D2 CEBPD CEMIP2 CEP78 CLIC3 CST7 CTNS CXCR4 DAZAP2 DDIT4 DUSP2 FYN GJA3 GZMB HERPUD1 IL18R1 INVS IVNS1ABP KDSR KIR2DL3 KIR2DL4 LBX2 LITAF LPO METRNL NMUR2 NPC1 OCIAD2 OSBPL5 PFKFB3 PIK3C2B PLPP3 PRDM1 PRF1 PRKCH PRSS33 RPS3A SH2D2A SLA SLC20A1 SNAP47 SOCS1 STX6 SYTL3 TNF TNFAIP3 TOGARAM2 TRIM31 TSC22D3 TTC38 YPEL1 ZBTB16

Column: cimt_twas-supplemental_tables_ddab246.xlsx-Sup_Tab_3-Unnamed_2
Caption: Click here for additional data file
Genes (5): CEBPD DDIT4 GJA3 METRNL TNFAIP3

Column: cimt_twas-supplemental_tables_ddab246.xlsx-Sup_Tab_6-Supplementary_Table_6_Descriptions_of_S-PrediXcan_associated_genes_with_carotid_intima_media_thickness_across_all_48_tissues; cimt_twas-supplemental_tables_ddab246.xlsx-Sup_Tab_7-Supplemental_Table_7_Replication_of_BH_significant_genes_in_CHARGE_cIMT_GWAS_with_UKBiobank_dataset
Caption: Click here for additional data file
Genes (34): BCAR1 BLK CAB39L CBFA2T3 CCDC34 CCDC71L CD52 CDH13 CFDP1 CNKSR1 DEFB134 DNAH3 DNAJC4 FAM167A JCAD LOXL4 MTMR9 PEX3 PHF10 PRAG1 PRKAR2B R3HCC1L RAB6A RP1L1 SH2D4B SH3BGRL3 SLC35G5 SMIM22 SOX7 SVIL TCEA3 TLN2 TMEM170A UBXN11

Column: cimt_twas-supplemental_tables_ddab246.xlsx-Sup_Tab_8-Supplemental_Table_8A_CHARGE_association_results_for_variants_included_in_S-PrediXcan_models_of_identified_genes
Caption: Click here for additional data file
Genes (5): BCAR1 CBFA2T3 CDH13 JCAD TLN2
